Paper: PMC12567125
Gene lists read by software from the paper's tables and supplementary files (Rummagene). Names were converted to human gene symbols, whatever the organism studied; row order is not kept.

Column: nursrep-15-00355.nxml-Table_2-Concept
Genes (6): C2, C3, C4A, C5, C6, C7
